Gene lists read by software from the paper's tables and supplementary files (Rummagene). Names were converted to human gene symbols, whatever the organism studied; row order is not kept.

Genes (18): SOX9 NKX3-2 BAZ1B TGFBR2 MEOX1 FZD6 VANGL1 PAX9 SHH GDF3 GDF6 JAG1 SUFU DLL3 TBX6 PAX1 COL11A2 KMT2D
Column: jcm-14-01113.nxml-Table_2-Gene

Paper: PMC11856472
